Paper: PMC11927716
Gene lists read by software from the paper's tables and supplementary files (Rummagene). Names were converted to human gene symbols, whatever the organism studied; row order is not kept.

Column: mmc1.docx-0-Target_Gene
Genes (6): HMGB1, GPX4, SLC7A11, FTL, FTH1, TFRC
